Paper: PMC11348079
Gene lists read by software from the paper's tables and supplementary files (Rummagene). Names were converted to human gene symbols, whatever the organism studied; row order is not kept.

Column: ADVS-11-2401712-s001.docx-0-Name
Genes (13): FOXE1, IGF2BP1, IGF2BP2, IGF2BP3, METTL3, NKX2-1, PAX8, SETMAR, SLC5A5, SMARCA2, YTHDF1, YTHDF2, YTHDF3
